Paper: PMC12276986
Source: Rummagene, which extracts columns of genes from supplementary tables. Genes are given as human symbols even where the study used another organism, and not in the table's order.

Column: v1.xml-Table_2-Gene_name
Genes (22): ABCC3, AXIN2, C15orf62, CA12, CD22, CIMIP5, CYP4B1, DEPTOR, DHRS2, FOXQ1, GAL, GCHFR, GFRA2, GREB1, KCNF1, LGR6, LY6D, OLFML3, PPP1R16B, SULF2, TGM3, TMEM229B
